Paper: PMC13776860 (part 4 of 4)
Source: Rummagene, which extracts columns of genes from supplementary tables. Genes are given as human symbols even where the study used another organism, and not in the table's order.

Column: jcb_202512170_datas3.xlsx-cell_cycle_state_changes-id
Genes (1378): ZNF780A, KCNK6, TELO2, MSH5, MARCKS, ANKHD1-EIF4EBP3, IFFO1, GFOD1, TMEM44, PMP22, RND1, S1PR2, DMBX1, LEAP2, SMIM39, ZNF30, ZNF19, CCDC85C, RPS6KL1, CDK2AP2, ZNF425, CCDC194, ZNF445, ZNF814, PHETA1, CYREN, OASL, SGPL1, ZNF165, SREK1, FRY, AMH, FES, ARK2N, ZNF780B, PRR5L, DAZAP2, ZDHHC11B, ZNF592, SLC29A1, TBC1D2B, FOXD4L1, MUTYH, ZNF26, INHBE, ZNF527, INO80D, CCNB1IP1, SNRPD1, TRIB3, FAM229A, AEN, ORAI1, SH3TC1, RBM15, SMARCAD1, PRKCG, ALKBH4, MUS81, STBD1, ZNF740, PCED1A, ZNF124, TCIM, MTFMT, GPATCH2, RABIF, SPSB1, LRP5, CALHM2, ZNF35, PTGER4, DHH, UBA7, FHDC1, ATAD2B, RASSF5, OTULIN, CCDC71, ZNF517, ADAMTS4, PPM1D, MNT, ANKS1B, ZNF234, MNX1, TMPPE, DCAF7, N4BP2L2, MZF1, RUBCN, MAST3, LAT, ARHGDIB, AOC2, CLK1, DGCR8, SPINDOC, INSYN1, SPIN3, CCDC62, HIC1, CEP192, BRPF1, ZNF331, PDIK1L, DDX17, ZNF45, UNC5B, EGR1, NR4A2, E4F1, H1-0, SLC38A2, NOTCH2NLC, PURA, ZFAND2A, KNDC1, ZNF224, FAM131A, ARL4D, VEGFA, LURAP1L, SP6, DCLRE1C, ADAP1, CHAC1, EPM2AIP1, ZNF800, HTRA3, CORO6, IFIT5, PURB, FLVCR2, SOX18, ZNF841, ITPKA, GATAD2B, LYPD6, HDHD3, ULBP1, PXK, SNAI2, ZNF695, DAGLA, KPNA2, LPCAT1, EZH1, FMNL3, PTMA, E2F6, SRC, ABLIM2, TMEM187, EHD1, INKA2, FBLL1, DHX58, GAN, RAD52, TBC1D3L, MAFB, STARD5, CUL3, CALML6, ANKRD27, GAB1, REV1, MAP4K3, RIMBP3, HES4, ADNP2, RASD1, RAD54L2, ARRDC4, FANCF, NUDT17, AUNIP, ZNF212, ZNF337, MSANTD7, SH2B3, NEURL2, ZNF300, FGF8, INPP5B, LHX6, PITPNB, SYT17, TFAP2C, TIMM23B, ERRFI1, SRGAP2B, ZNF543, ANG, PIEZO1, SLC16A1, LY6G6C, ZNF672, COL27A1, MGARP, ST14, ACCS, TMCO6, JMJD4, FOXO3B, MRPL44, RECK, H2BC5, SNRPF, C19orf44, TRPS1, ARHGEF3, PRKRIP1, GINS1, TIMM10B, FIGN, SH3RF2, GPT2, HOXD4, ZNF579, USP31, TUBGCP6, TRIR, MASP2, SMOX, RBM48, ITPRIPL2, WNK4, NUTM2A, ZNF561, TAGLN, LAMTOR3, ZNF273, ARHGEF10L, HOXB3, GTF2H5, BCAR3, COX16, TUBA1C, NUTM2D, TMEM50B, SACK1D, HSD11B1L, CCNT1, ALOX12B, NAT9, EFHD2, GJC2, CDYL2, MCAM, ZNF112, ATP2A1, C18orf32, GOLGA6L9, SPDYA, TRIML2, FAM8A1, SLC25A27, RPL26L1, TSNARE1, CCDC71L, MOV10L1, PIK3C2B, STC2, LPXN, ZNF429, SNRK, USP35, DPF1, KANSL2, DLL4, CD58, PAG1, PASK, HOXA13, MTG1, ADCY10, C10orf88, LENG8, PLSCR4, CTDSP2, NFXL1, ZNF512, STX1A, DNAH5, AMDHD2, GDF15, SPRY4, ZNF521, TRPV3, CHD7, TMT1A, RUNX3, ZNF783, E2F8, TOPBP1, CCDC9, MAP3K14, DTL, NR2F2, ZNF641, ZNF500, PDE4D, TBX3, ZNF79, LETMD1, RASSF1, INPP5D, FOXN2, SP8, TRIM68, KLF6, MID2, DDX28, EEIG1, MEGF8, TNFRSF11A, DLX3, CHDH, ZNF786, CDC14A, DZIP1L, AGER, PHF2, WDR88, DUSP1, FAABTP, SKIDA1, ACTA1, ETFBKMT, TP53, SESN2, TOP2A, APBB3, NDUFC1, BBS10, MAGI3, APAF1, CD180, GEMIN6, CCDC134, IGFN1, DACT3, FBXO42, TRIM72, BTG2, CLP1, MTHFD2, LMNB2, STX11, ZNRF3, CREB3L1, ZNF891, LTB4R, PEX11A, KRT16, CCNT2, ELOA, LRRC75A, ERV3-1, CHRNB1, JUN, ZNF629, NDUFAF4, TMEM268, EPC1, AHR, ATF5, FBXO5, PSMC3IP, MMP14, DUSP5, ZNF101, ZNF195, KANSL1L, ZNF346, ETV6, PWWP2B, RPL22L1, ETAA1, PPP1R10, TOR4A, SACK1E, POLD3, DNAJB1, RPL7L1, H2BC4, FOXC2, UQCC4, GJC1, ZSWIM5, DFFB, ZNF678, CXADR, RSKR, N4BP3, NR4A3, TRAIP, TEDC2, PHLDA1, TGFB2, LBH, N4BP1, FAM110A, ARHGEF37, HOXA9, ZNF3, ARRDC3, MST1, ZNF621, NPIPB6, AKNA, TRMT10B, ALDH1L1, ENC1, STOX2, CXCL2, FBLIM1, CFAP44, UBC, ZGLP1, RIT1, HIF1AN, AP5Z1, GARRE1, PMAIP1, ZCCHC8, ZC3H7B, AKAP7, GPATCH3, BAG3, THRA, CDC26, PEAR1, C12orf60, LHX2, NCBP2AS2, NOXA1, THAP7, BCLAF3, ZNF432, LASP1NB, TULP4, STARD9, PLEKHF1, MINDY2, MANEA, CELF1, PRSS16, MOB3C, ZNF583, HCN4, CACNG8, PTPRF, TCF7, ZFP82, SIAH1, TXNIP, SEC14L2, ZSCAN20, MCIDAS, NRIP1, SSR1, TMEM158, SPATA1, ZNF571, ZNF473, FAM161A, ZNF746, GBA2, CHRD, CETN3, CA5B, MED18, TP53INP1, ZNF280B, PPARGC1B, KIF13A, RBAK, ADAMTS6, NBPF12, SMIM30, ZNF180, SNX11, APEX2, FAXC, SSX2, IDUA, ZNF684, MYZAP, HSPA6, FBXO34, UCN, ACACB, BLM, CDKN2AIP, UGCG, AGO4, MAT2A, ZNF875, NACC1, ZNF713, RUNDC1, CRCP, PROCA1, EME2, ZNF14, UBOX5, MIER3, TSC22D3, PPL, APOL6, OGDHL, FAM219A, AHDC1, ZEB1, TDRD6, ADORA1, NUDT13, KRABD2, ZKSCAN2, WDR91, ZNF441, OLR1, ZSCAN21, CAVIN2, UGT8, MCPH1, HDAC11, MBD5, IER5, EXOG, PTGER3, ZSCAN5A, STAT2, DPF2, CCDC171, CGAS, CEP295, MAMDC4, TRIM26, ADSS1, LYSMD1, ARL6IP5, GTPBP3, CCNL2, ZNF503, ZNF443, MIPOL1, C2CD4C, CTC1, FBXL20, DNAJC27, LRRC37B, NKX2-5, PPP1R3B, DDR2, CLHC1, PEAK1, ZNF600, SNX16, GPR83, MAMLD1, GSDMB, TLR3, DNAI4, SLC35E4, NIBAN2, H2BC6, S100A10, HEXIM1, ZNF562, TICRR, ZNF749, ZNF548, PAX6, ANP32A, TNFRSF10A, ASTN2, PARS2, RBBP6, ADM5, RUNX2, PLEKHG3, CCDC142, FGFBP1, AREL1, ZBTB21, CHSY1, CCNF, VWDE, GLI2, OSBPL6, USP2, ATP6V1G2, PATL1, PLEKHA7, OLFM2, ATG16L2, MYSM1, FOXD2, SNAP25, DNAJB5, ZNF136, GAREM1, PDE7B, TOP3B, ZNF613, OSBPL3, IRF2, PDE4A, ABCC5, DPF3, DDX11, LGALS4, CLK4, ZBTB3, MBD4, TGFA, SDC4, PLEKHF2, ZNF189, ZNF286A, NUPR1, SEMA4A, UBAP2, GOSR2, C1GALT1C1, KCTD6, MT2A, MAML3, HOXC9, FAM110C, CEP85, RPL17-C18orf32, MLXIPL, TSHZ2, PTGS2, ZSCAN32, RHEBL1, CFB, RBM23, DHDH, ARHGEF19, MGAT2, TSHZ1, ASTL, DEPDC5, ITGB7, STRIP2, ZNF697, ZSCAN25, TMEM81, CKS1B, CEP85L, ZNF852, GPATCH8, TSNAXIP1, COX18, ITPRIP, PRRG4, C2orf42, GPHRB, CRTC3, NBPF1, EID1, FBXO43, SHPRH, ZNF589, TEX19, C1orf54, TRAF5, ZNF554, CLK2, SPATA2L, KALRN, INO80, TRIM32, RAD54B, FLNA, SLC10A3, ZBTB25, NUS1, RBL1, PELI1, LLPH, CASKIN1, BACH2, METTL22, RNF169, CYP4F12, SCART1, OBI1, ANGPTL4, CLCN6, CDK1, MLH3, TMEM198, AMOTL1, ZMAT3, FOXE1, PLXNA1, SIAH2, TOP3A, DGKQ, ZNF674, BUB3, RFXAP, SLC25A22, NUP153, TIMM17A, CTH, SAMTOR, OTUD7B, YPEL2, PNRC1, SHPK, VPS25, USP37, ZNF133, PLK3, PSPN, AMBRA1, ZNF512B, PDE4DIP, DAG1, RAD51D, SOX12, PROSER3, ZNF451, ZNF25, GBX2, MISO1, CDK17, RND3, CTSK, ZSWIM6, MOCS3, GLYCTK, CASP2, LBR, EPGN, LYAR, PIP4P1, ELMOD3, ZMYM5, SYP, CFAP119, ATXN7, MMS22L, MROH6, BTN2A1, MATCAP1, ZNF48, KIAA1586, FOXB1, KLHDC7A, OSGIN1, ARL4C, RHPN1, CD79A, MICAL3, RNF144B, ARID5A, AKAP5, H2BK1, TANC1, ADPRM, PEX2, NOD1, CDCA5, MANSC1, GRIP2, SLC33A1, RIGI, TIPARP, LPAR5, ZNF619, RBMS3, SRGAP2C, DTX2, MFNG, FOXA3, ZNF581, PPP1R12B, MAFA, TRIM45, RDH13, PSAT1, CDC42EP3, MRNIP, ZNF215, SETBP1, RHBDL1, EGF, FRMD8, INKA1, ZNF530, MRTFA, RNF217, ZSWIM4, ZNF670, IRAK2, PHF7, NXF1, DIPK2A, ZNF81, H2AC11, ARHGAP25, H2BC21, ZNF691, SLX4IP, EHBP1L1, C11orf86, SH3GL2, ELFN2, KCNG3, SH3BP2, MICB, CDH5, PHLDA3, FUT4, AP3M2, PTPDC1, HRK, ARHGAP24, SPEG, PTPRS, PIM1, KIFC2, LAG3, BCL6B, INTS1, LRRC37A2, EPOP, THRB, CEP162, KDM7A, HNRNPA0, NT5DC3, E2F7, MAPK15, FAM219B, ZSCAN26, ZNF764, SENP5, FBXO48, ST3GAL1, MTHFR, SCCPDH, ZNF232, RDH10, CCDC174, SPCS3, ZSCAN9, PRMT2IP, WDFY2, TMCC2, INCENP, CCDC82, PDRG1, ADM2, PIGW, MAGEF1, ZNF235, ZNF16, RNF43, RTL10, MBP, RNF19A, PLCD4, GABPB2, SPAG4, CDK20, CSNK1G1, ZFAND4, BTBD19, ZNF324B, EFNA4, KIF21B, HOXD11, GAB2, ARHGAP11B, SPICE1, ID3, DCLK2, SBF1, ZNF222, MMP25, ZNF274, EXO1, H2BC17, COL20A1, SEMA4D, ZNF2, MARCOL, EPC2, USP19, GTF2H4, ISL2, H2AC15, ZNF696, TAF4, ZSCAN22, PELI2, NAT14, RAP2C, TMEM52B, RBM33, TCF19, GZMM, TMEM59L, ARL14, ZNF10, GRPEL2, ITFG2, TBC1D24, CBFA2T3, HTR1D, BLTP3A, PLEKHM3, RMI2, TTI2, TIRAP, TBX20, FNIP1, ZNF74, FAM193A, RESF1, FAM227A, PLEKHA1, TTC31, TMEM79, P2RX6, IQCC, KCNK5, ZNF239, DCUN1D2, CXCL8, RHOU, FZD10, TMED7, ZC3H12C, BNIPL, FAM111B, STON2, STARD4, WDR76, TICAM1, PRR12, DOK3, TSKU, NISCH, ZNF354B, HRH1, ACBD4, WDR27, C17orf67, JMJD7-PLA2G4B, CHD2, ZSCAN16, LSMEM1, ZNF774, TRAF2, KBTBD2, TBC1D22B, ZNF202, ESF1, TMEM97, NOL9, REM2, IL10RB, KIAA1958, MGAT1, FAM110B, AKAP10, RNF225, ZSCAN12, RELT, ADCK5, MAML2, SAMD4A, BACC1, TADA2A, RHBDF1, MTCL1, CCDC13, NOS1AP, DAPK2, PLEKHO2, FCHSD2, TLK2, C10orf143, GPC2, NEURL1B, BRD1, ALG2, SIRAL2, ABL2, RAB23, IQCB1, GDF9, ZNF566, CACFD1, P2RY11, CHST15, CISH, PPCDC, ACAD11, C20orf204, DEDD2, ZNF419, MYB, RBM5, KDM6A, ZC3HAV1, H1-2, LIMK2, GIGYF1, NAA16, AMIGO1, EFNB3, TAF3, ZNF514, POMK, ITGA7, SCRIB, GREB1, TMEM51, ARL4A, MYD88, SOX13, LRRC37A, MCM5, ZNF736, ELFN1, KLF7, ZSCAN29, NR6A1, FAM43A, TIGD6, SPRED3, CBX6, ZMYND10, LRATD2, NBPF11, KCNIP3, CYP24A1, ADPRHL1, AGAP9, ZNF7, ATF3, COX19, EVI5, PGBD5, ZC3H10, PROSER2, OPHN1, ZNF420, NCSTN, GRHL1, IFTAP, FOXJ3, ACER2, FHL2, ZNF70, TM4SF1, KANSL1, CHML, CRYAB, MXD1, NRF1, CASP8AP2, DNMBP, PISD, TUG1, FGF21, RNF19B, ACOT11, FKBP14, JAK3, SUN2, LSM11, ANKAR, BTLA, CFAP53, NRG4, MCF2L, FBXO44, MAP3K6, RBM4, AIRIM, TMEM135, FOXD4L3, CD164, HOXC8, LSM3, KCNJ14, ZNF624, MSANTD4, ZNF584, HMBOX1, PRELID3A, ZNF529, SPATA13, ZBTB46, MDM2, ZNF594, ZNF587B, LGR4, CCDC93, ZNF623, TSTD2, ZNF710, CDKN1A, MTMR3, MICALL2, SPRY3, MELK, TCAP, ZNF714, PRDM2, ZNF398, RAPGEFL1, PRRT1, SASS6, FBXL14, ZNF460, IFI16, KCNAB3, CLDN6, CARD9, EZH2, IL17RB, FBXO46, GLI4, ARHGEF11, CES3, AGPAT1, NINL, DCAF16, SHOX2, DNAJC12, ZNF169, ATOH8, ARHGAP29, TRAF6, ZNF114, ACTRT3, DDTL, ISG15, PLEKHG1, FUT1, EED, GADD45B, H2BC9, VAV3, SH3RF1, HOXA6, IGIP, EFCAB7, CPA4, HASPIN, CYB5R2, BARD1, KIF20A, GGT1, ZFP69B, ZNF221, STRIP1, LRCH1, ZFP30, IL17RA, IFITM10, RNF215, SPACDR, IER5L, PRAG1, PACC1, CEBPG, CPNE8, CDK10, ZNF609, NEU3, ZNF485, CLIP4, CRYBB2, ZNF821, PTPN4, FKBP11, FGF18, RNF216, TMC4, JARID2, ZNF484, MDM4, FOXD4, ZNF44, MAPKBP1, CFP, LFNG, TIFA, FZD2, PGBD2, KDM5C, CDCA4, FIZ1, C15orf62, HDAC9, APC2, CNPPD1, GADD45A, ZNF134, DOK7, SLC35B3, ERCC6, R3HCC1L, KLHL3, SRGAP3, TEC, AMD1, ZNF227, NAXD, ASNS, ARFRP1, SNX4, KRABD4, GCOM1, SLC1A4, HSPA1B, SMYD4, SAT1, FGD4, OSBPL7, ATP13A2, NRDE2, ATAD5, ZNF121, NHSL1, ZNF319, HES1, CBX5, ACTA2, PRKAB1, CHRNB2, ZNF587, SLITRK5, RNF145, LRFN4, PPFIBP2, GPT, ZBTB8A, RUSC2, KLHL15, EDN1, SMAD1, NCK2, H4C8, STK4, ZNF17, SENP1, CNBD2, NECTIN4, FGF7, PTK2B, KLHL25, DYRK1A, FHIP1A, NRAS, CDC42EP2, TENT4A, RNF227, FSBP, HSPA1A, ENKUR, ZKSCAN8, ZNF518A, TOP1, ACADVL, BDNF, PSMD10, SLC25A41, QTRT1, SEC24A, TRAPPC2, EMP2, CCL5, CHRND, FSD1L, TWIST2, SS18L1, BRF2, CARD14, HOXB5, SIX1, TAF13, OPN3, TGFBR3, CITED2, TMEM266, CDK5RAP3, ZNF652, ARLN, ZNF75A, LRIT3, YJU2B, CTDSPL2, IL6, ARFGAP2, SAMD14, CFAP45, SRGAP1, BMPR1B, SYCP2, ZBTB7A, LHX4, ADGRG6, ZBED5, UBE2C, ZNF407, PLAC1, PRX, LMLN, SVOPL, HROB, HELLS, ZNF276, EDN2, DDIT4, HOXB7, PNPLA6, BRPF3, GALT, KIAA0232, H2AZ1, ZNF354A, FST, MTA3, SCAMP2, PIF1, ZNF700, EBAG9, H2BC15, POGLUT3, TRIM35, ENGASE, BMP2, ZC3HAV1L, CBLB, KAT7, HSPA1L, ABCC2, DDIT3, CKAP4, KDM8, FZR1, AXIN2, KDM6B, FAM3C, KAZN, ID1, SCG2, UPK1A, TIGD2, TAS1R3, RTN4RL1, HYAL2, ACVR1B, ZNF615, E2F2, ADAMTS15, DUSP2, BAZ2B, ANKLE1, SIPA1L2, ZNF595, PCNX2

Column: jcb_202512170_datas3.xlsx-cell_cycle_state_changes-gene_name
Genes (1391): DHX58, ZNF696, MRTFA, ITPRIPL2, ZC3HAV1L, MINDY2, RHOU, ADAMTS6, NIBAN2, NFXL1, SPATA2L, TOP3A, DCUN1D2, GIGYF1, CLK4, IL17RA, ZNF713, H2AC15, NBPF11, ZSCAN22, DMBX1, BLM, CEBPG, CCDC71L, TBC1D2B, SLC33A1, FUT1, DDR2, NUDT13, PNRC1, HOXD4, GLYCTK, RBBP6, RNF43, FANCF, ZNF195, H2AZ1, PROCA1, TRMT10B, CXCL2, CLCN6, BRD1, ZMAT3, KCNIP3, FAM111B, FGF21, EPC2, RELT, RABIF, SCART1, MT-ND5, TAS1R3, ZNF740, MT-ATP8, KCNG3, PATL1, OSBPL6, GLI2, AKAP7, MT-ND2, LRRC37A, PRAG1, CTDSP2, MYZAP, SIRAL2, ZNF710, ACCS, GADD45B, FOXB1, SAMD14, ZNF821, KDM6A, TCF7, AREL1, MARCOL, CTDSPL2, GATAD2B, RBL1, KRABD2, SETBP1, CLK1, KDM6B, IFFO1, RAPGEFL1, TRAF2, FSD1L, ZNF25, KCNAB3, RMI2, CLK2, ZNF30, ZNF224, JMJD7-PLA2G4B, ARHGAP29, EFHD2, CDK20, SIAH1, ZNF133, CCDC62, NRDE2, TSKU, ATAD2B, ZMYM5, ATXN7, SRGAP2B, ZNF595, SLC25A41, RPL17-C18orf32, KRT16, KIF13A, DNAJC27, GAB1, ZNF714, EBAG9, KIFC2, LPCAT1, TRAIP, BMP2, ZNF239, MT-CO1, MYSM1, FOXA3, FBXO42, IGIP, ZNF619, BACH2, ETAA1, ZNF764, RIT1, MROH6, PIF1, PLEKHF2, TMT1A, GTF2H4, ZNF165, PHF2, NUP153, CCNT2, KIAA1958, FOXD2, TRPS1, ZNF780A, ZC3H10, PDE7B, RAD51D, DUSP5, DNAJB1, REM2, SLC25A27, TOP2A, MAML3, ZSCAN9, RBM23, TTC31, MANEA, CCNF, UBA7, PNPLA6, NDUFC1, ZNF169, STBD1, RNF145, TULP4, SH3RF1, SCCPDH, BRPF3, HRK, RNF217, MUS81, SEMA4D, STARD9, H1-2, LRP5, INPP5B, DACT3, RPL22L1, CES3, KIAA0232, ZNF530, UBOX5, PEX2, NR4A2, TMEM59L, ARFGAP2, ZNF521, EXOG, GOSR2, HYAL2, ADCK5, ZNF600, TADA2A, TXNIP, DAG1, EPOP, EVI5, TIFA, ZSCAN29, DDTL, TIRAP, PLSCR4, BMPR1B, RUNX2, AHDC1, C19orf44, CDKN1A, TOP1, CDKN2AIP, DTX2, KRABD4, PEX11A, DOK3, CCDC85C, MNT, C17orf67, ACAD11, KAT7, INCENP, NOL9, KANSL1L, HOXC9, PHLDA1, GARRE1, RNF225, DNAJC12, MELK, ZNF346, JAK3, ZSCAN25, CPNE8, ZNF354A, ZNF774, KALRN, H2BC17, ZNF7, BAG3, TIGD6, RUBCN, RTL10, HOXA13, MUTYH, PACC1, CLP1, ERCC6, UPK1A, MARCKS, CEP85L, STRIP1, TRIM32, ZNF337, FAM43A, SP8, CYREN, IFTAP, SNRPF, ZNF44, KDM7A, LHX6, ADSS1, AGO4, POLD3, HOXA6, ZNRF3, NEURL1B, PLEKHA7, ADAMTS4, STX1A, NRG4, ZNF503, IFI16, TRAPPC2, DCLRE1C, E2F2, ZSWIM5, SRGAP1, ZNF629, FLNA, ALG2, ZNF548, RNF215, NDUFAF4, LMNB2, HOXB3, THRB, GREB1, NOXA1, ZMYND10, C11orf86, TRIR, ZNF517, USP19, ZNF652, ULBP1, ARL14, ZSCAN12, DPF2, TIPARP, DNAJB5, LY6G6C, CD79A, BUB3, LLPH, NRF1, SLC35E4, ANP32A, ZBED5, CRTC3, BCLAF3, ZNF35, ATAD5, FGF7, BLTP3A, FAM229A, ABCC2, TFAP2C, TMEM52B, CYB5R2, KLHL15, ADNP2, TRIM35, LBR, ZNF26, HES4, KIF20A, DLX3, TIMM17A, PTGER4, ZNF331, ATP6V1G2, FOXD4L3, ANKLE1, FBXL20, ZNF780B, ANG, ZNF280B, ZNF852, SMAD1, BAZ2B, C1GALT1C1, RBM4, IL17RB, AMD1, PELI2, PIK3C2B, MT-ND4L, FZD10, GPATCH8, MXD1, DNAI4, AP3M2, MAFA, HEXIM1, HIC1, NEURL2, SENP5, FKBP11, ZNF783, ATP13A2, ZSWIM4, TP53, FAM3C, AGPAT1, RPL26L1, PPM1D, GAB2, C2orf42, ZNF543, PRKRIP1, VAV3, CDK17, ZNF875, ELOA, SDC4, CITED2, ZNF189, ANKHD1-EIF4EBP3, UGT8, TIGD2, SHPK, CHML, ZNF215, DLL4, FSBP, ZNF202, MT-CO3, H2BC6, KLHL3, MTHFD2, ACBD4, PAG1, HMBOX1, ZNF124, STC2, GOLGA6L9, ZBTB7A, KANSL2, EGF, TRAF6, ZNF554, SNAP25, POGLUT3, CETN3, GTPBP3, SYCP2, SLC25A22, OLR1, ZNF425, RHPN1, PCED1A, TRIB3, MAT2A, ZNF589, SNAI2, CUL3, P2RX6, ZNF624, MGAT2, RND1, TELO2, ZNF75A, TMEM81, FAXC, BCL6B, CHRNB2, MCIDAS, CEP192, ZC3H7B, MT-CYB, MID2, WDR88, KANSL1, OPN3, BNIPL, PIP4P1, SBF1, BCAR3, ACADVL, ZNF300, FMNL3, CAVIN2, MAPK15, KLHL23, TENT4A, CCL5, TRIM68, SH3TC1, ELMOD3, PTMA, ZKSCAN8, ZNF112, ACTRT3, NXF1, LRCH1, ZNF891, UBAP2, MEGF8, TP53INP1, SP6, FZR1, ZNF736, ARHGEF37, NCK2, KAZN, PGBD5, ARRDC4, SPACDR, PTPDC1, DOK7, PRKCG, ITPRIP, ARL4C, RBM15, PARS2, C10orf143, ARHGAP11B, ZNF609, NUDT17, RAD54L2, MIPOL1, FOXN2, ARLN, TMCC2, MTFMT, SCAMP2, ADPRHL1, CARD14, SRGAP3, ATG16L2, CEP295, ZNF16, SNRK, MT2A, RASD1, ZNF235, SAMTOR, ZNF136, DAGLA, LRRC75A, EFNA4, ALOX12B, LEAP2, ZNF587, S100A10, MOB3C, TAGLN, ATF3, ENGASE, EED, MCF2L, PPP1R3B, ADAMTS15, PHLDA3, COL20A1, USP35, ZNF500, RAB23, MFNG, RBM5, KLHL25, HSPA1A, NBPF1, CD58, HSPA1B, CASP2, ARK2N, WDFY2, RBM48, ZNF443, H1-0, HASPIN, MYD88, ATP2A1, HDAC9, TOR4A, MT-ND4, SOX12, ITGB7, CFAP119, ETFBKMT, FOXD4, NHSL1, TMEM187, GADD45A, CHAC1, UBC, UNC5B, CELF1, TDRD6, ZNF445, ZBTB21, CREB3L1, CFAP53, TRIM72, ADORA1, PDIK1L, TTI2, AKNA, RECK, HDAC11, PPL, ZNF227, HROB, TOP3B, CCDC194, PRDM2, NOTCH2NLC, AOC2, ZNF429, SPRY3, SREK1, SYT17, SSR1, NPIPB6, LSM11, TMEM135, ZNF17, SMARCAD1, BRF2, IL6, ZNF45, HSPA6, PLCD4, ELFN2, TGFBR3, ADGRG6, MASP2, JMJD4, AMOTL1, SAT1, EHBP1L1, PRR5L, RUNDC1, LSMEM1, LENG8, IRAK2, TRIM26, CHRD, C15orf62, SASS6, ENC1, FBLL1, APAF1, MCM5, PSMC3IP, KCNK6, EXO1, UBE2C, PIEZO1, TNFRSF10A, DCLK2, ZNF48, SLC16A1, CTH, RAP2C, RNF144B, SCG2, KIAA1586, C18orf32, IFIT5, MZF1, FAM219B, ASTL, EZH1, FRY, ADCY10, MRPL44, SNX4, ZNF579, MGARP, AIRIM, ADPRM, ARHGAP24, OLFM2, STOX2, KLF6, ACER2, MSANTD4, SLITRK5, ALDH1L1, ZNF561, CCDC71, FRMD8, FHDC1, SPSB1, ESF1, COX19, HSD11B1L, NAT14, CRYAB, FAM110A, LBH, TSTD2, SHOX2, SPICE1, TMEM268, ZNF672, TLK2, ARHGEF19, PIGW, SESN2, ACVR1B, ZNF74, SNRPD1, PLEKHG3, GBX2, MAFB, EME2, USP2, CCDC134, WDR27, TSHZ2, LGALS4, C20orf204, TSHZ1, SRC, CCDC13, CHST15, PLAC1, INTS1, FGF8, OTUD7B, CXADR, FIGN, E2F8, MAST3, TBC1D24, CNPPD1, RAD54B, CKAP4, SUN2, IQCC, CBLB, EID1, PTPN4, R3HCC1L, GPATCH2, MIER3, ZFP69B, ZNF749, ZNF691, RPL7L1, EEIG1, ZNF700, CLHC1, LGR4, ZNF623, ZNF670, LRRC37A2, MTHFR, TEC, CFP, NUPR1, DDIT4, TRPV3, CCNT1, IDUA, ZNF221, ZNF2, PTPRF, ZNF121, OGDHL, MRNIP, ZNF222, SHPRH, SCRIB, CDC26, BBS10, TMPPE, OSGIN1, ANGPTL4, SIX1, CEP85, MBP, DHH, ARHGEF11, KCNK5, PDE4D, RNF227, DPF3, ARID5A, SACK1D, PPP1R12B, MATCAP1, MT-ATP6, EFCAB7, PRRT1, ZNF621, KNDC1, GRHL1, PLEKHM3, LPAR5, ARHGEF3, H2BC15, PRRG4, SLC35B3, FZD2, IGFN1, FBXO5, TM4SF1, WDR76, ZC3HAV1, ZNF276, WNK4, MCAM, TBC1D22B, ZNF274, ZNF484, GSDMB, UGCG, FUT4, DEPDC5, NOD1, DDX11, NECTIN4, MAP3K14, SOX18, PRKAB1, PITPNB, ZNF14, MAP4K3, CGAS, ZFAND2A, RIGI, FBXO34, MICB, NAXD, PLXNA1, VPS25, GGT1, SPATA13, DDX17, PLEKHO2, ZNF841, CLIP4, INHBE, ZSCAN20, CCNL2, TRIM45, TMCO6, ZNF398, GBA2, RASSF1, ZSWIM6, SLX4IP, ZC3H12C, ZNF432, INKA1, SVOPL, CNBD2, TSNARE1, E4F1, MMS22L, FAM131A, ZNF354B, PPP1R10, RDH10, FST, MGAT1, GJC2, CLDN6, FIZ1, ZFP82, AMBRA1, TRAF5, SPEG, CDK10, TBX3, CFAP45, LMLN, RPS6KL1, CASP8AP2, AEN, PEAK1, AMDHD2, SLC10A3, ZNF695, NISCH, MSANTD7, GDF15, MLH3, NUTM2D, SLC1A4, STK4, SPRED3, TGFB2, ACTA1, ZNF460, SEC24A, PSAT1, TAF4, ALKBH4, LHX2, STARD4, TBC1D3L, HNRNPA0, C12orf60, PSMD10, MSH5, KLF7, E2F6, GABPB2, AXIN2, GEMIN6, SKIDA1, SMYD4, OTULIN, TMEM158, MTG1, DPF1, HOXB7, SEMA4A, CDK5RAP3, SENP1, GPR83, NAA16, SH2B3, SPATA1, FNIP1, USP31, PMP22, CHSY1, BTG2, ATF5, ITFG2, LRIT3, N4BP1, PAX6, PHETA1, ZNF786, CDYL2, SMIM30, PAXX, PDE4A, BARD1, PLK3, RNF19A, AHR, CALHM2, AMIGO1, APC2, GPC2, CD164, ZNF584, CD180, STON2, OBI1, APOL6, ZNF485, FOXD4L1, PGBD2, IL10RB, APEX2, ZNF684, COX18, SNX16, ASNS, ZNF234, LTB4R, RHBDL1, ZNF518A, PLEKHA1, SGPL1, ZNF101, MAGI3, S1PR2, PRELID3A, H2AC11, GLI4, VEGFA, RBAK, SYP, INSYN1, CHD7, DEDD2, FBXL14, USP37, JARID2, CCDC171, RAD52, TWIST2, TMED7, ABCC5, STAT2, RHBDF1, MICALL2, CCDC82, PLEKHF1, LRRC37B, NRIP1, CASKIN1, TLR3, ZNF613, ZNF514, PURB, MTCL1, MMP25, OSBPL7, LRFN4, PHF7, GDF9, NINL, GPT2, TANC1, FES, C1orf54, PLEKHG1, KCNJ14, GALT, CHD2, DUSP2, INO80D, SSX2, NRAS, CKS1B, KDM5C, FHL2, ELFN1, ZNF420, TAF3, IFITM10, FAM110C, DNMBP, PIM1, LYAR, EGR1, NCBP2AS2, GAREM1, DCAF7, ZNF114, COL27A1, ZNF70, ABL2, FBXO44, SS18L1, TBX20, MANSC1, TIMM10B, TMEM97, ZBTB46, FAM161A, PELI1, ZNF746, RASSF5, NKX2-5, ISL2, EZH2, CEP162, ZNF419, ZNF814, BTBD19, CHRND, MTMR3, WDR91, ADAP1, ZNF134, RNF216, LIMK2, METTL22, LYPD6, YPEL2, ARL6IP5, TUBA1C, OASL, MST1, CCNB1IP1, ANKS1B, DUSP1, MAPKBP1, ERV3-1, SH3RF2, GTF2H5, UCN, CALML6, ZBTB3, CDC42EP2, TMEM266, BTN2A1, PWWP2B, CBX6, FOXO3B, ORAI1, MBD4, DIPK2A, LURAP1L, IRF2, CBFA2T3, ZNF232, PASK, PDRG1, RNF19B, MDM4, MDM2, MLXIPL, MYB, DAZAP2, CSNK1G1, AKAP10, ZNF473, KPNA2, HOXA9, HTRA3, ZKSCAN2, FOXE1, SAMD4A, ZSCAN32, ZNF324B, FOXJ3, TICRR, ID1, AGAP9, TICAM1, CFAP44, ZGLP1, ST3GAL1, CBX5, RHEBL1, MISO1, PPARGC1B, ZFP30, NCSTN, HCN4, PISD, DDX28, ZNF562, PDE4DIP, BTLA, PPFIBP2, PTGS2, LAMTOR3, ZNF566, LETMD1, GCOM1, FOXC2, ST14, NT5DC3, EFNB3, SRGAP2C, MNX1, GPATCH3, FAM193A, NUS1, FAM110B, ZNF512, IER5L, FGD4, TCF19, ARRDC3, ACOT11, BDNF, ASTN2, MAGEF1, CDCA4, THAP7, EDN2, JUN, SNX11, PTGER3, ZNF527, SPRY4, SIPA1L2, H2BC4, TUG1, MTA3, NBPF12, LASP1NB, SIAH2, TMEM50B, CDC14A, HOXB5, TOPBP1, RSKR, ARFRP1, TEDC2, ZNF529, UQCC4, ZBTB25, PROSER2, MT-ND1, FAABTP, PROSER3, TCAP, ZNF319, ZNF678, RNF169, ITGA7, CACNG8, HTR1D, ZNF19, EPGN, MAML2, BACC1, ZNF512B, ERRFI1, LPXN, CCDC9, AKAP5, CDH5, ZNF407, P2RY11, FKBP14, H2BK1, ZSCAN16, ACACB, ETV6, ZEB1, DTL, TMEM79, CORO6, PXK, SPINDOC, PRMT2IP, FHIP1A, DAPK2, FBXO48, PCNX2, BRPF1, RBM33, FAM8A1, C10orf88, ZFAND4, VWDE, NEU3, OPHN1, DFFB, COX16, IQCB1, GRPEL2, CCDC93, KBTBD2, GFOD1, NUTM2A, NOS1AP, TEX19, ADM2, PSPN, ZDHHC11B, H2BC5, RDH13, RIMBP3, H2BC21, ZBTB8A, SOX13, DZIP1L, ZNF583, CYP24A1, E2F7, AP5Z1, TNFRSF11A, SACK1E, ZNF273, ZNF587B, ZSCAN5A, CISH, TMC4, HOXC8, CDCA5, NR6A1, ZNF592, PRR12, ARHGAP25, ARHGDIB, AMH, SPCS3, CXCL8, CARD9, CRYBB2, CFB, CDK1, IER5, PURA, ZNF641, TSC22D3, LAG3, RBMS3, ZNF451, DNAH5, C2CD4C, KIF21B, CA5B, YJU2B, RTN4RL1, EHD1, PRSS16, SLC29A1, GPT, OSBPL3, INO80, ZNF571, ISG15, EMP2, DGKQ, CTC1, TIMM23B, ZNF81, MOCS3, CCDC142, REV1, ZNF594, N4BP2L2, TMEM198, MAP3K6, LSM3, NR2F2, SPIN3, HELLS, RND3, STARD5, GINS1, ZNF3, MOV10L1, KDM8, ITPKA, MICAL3, EDN1, PMAIP1, GRIP2, APBB3, GZMM, GPHRB, PTK2B, CDK2AP2, DDIT3, GAN, AGER, ZNF180, INKA2, THRA, LRATD2, LHX4, ZNF674, ZCCHC8, DYRK1A, TUBGCP6, ZNF10, FBLIM1, ZNF441, N4BP3, EPM2AIP1, HSPA1L, LFNG, HES1, FAM227A, NR4A3, HDHD3, DGCR8, CHRNB1, H2BC9, LAT, HRH1, CTSK, ATOH8, MED18, TCIM, SH3BP2, SPDYA, EPC1, LYSMD1, MAMLD1, ZNF286A, NAT9, ADM5, RUNX3, ANKRD27, DHDH, PPCDC, GJC1, SLC38A2, TMEM44, ZNF697, ID3, ANKAR, KCTD6, ZSCAN26, CYP4F12, FLVCR2, QTRT1, ACTA2, ZNF581, NACC1, ZNF79, ARL4A, MMP14, STRIP2, HOXD11, TRIML2, TMEM51, DCAF16, POMK, ZNF615, MAMDC4, ENKUR, CACFD1, ABLIM2, AUNIP, RESF1, CCDC174, FGF18, SH3GL2, PTPRS, MBD5, ZNF800, MCPH1, FAM219A, CRCP, TSNAXIP1, SMOX, H4C8, ARHGEF10L, HIF1AN, FCHSD2, RFXAP, ZNF212, CHDH, SEC14L2, CPA4, INPP5D, STX11, KLHDC7A, ARL4D, CDC42EP3, TAF13, PEAR1, RUSC2, PRX, FGFBP1, TGFA, SPAG4, FBXO43, FBXO46, MT-CO2, ZSCAN21, SMIM39
